Paper: PMC8716956
Gene lists read by software from the paper's tables and supplementary files (Rummagene). Names were converted to human gene symbols, whatever the organism studied; row order is not kept.

Column: main.nxml--Patients_No
Caption: refractory MM (GNAQ, PMS1, CREB1, NSUNS2, PIK3CG, ROS1, PMS2, FIT4, KDM5A, STK11 and ZFHX3), **Table 2**  Nucleotide variants identified in relapsed and refractory MM patients1PMS2CREB1NSUN2PIK3CGROS12GNAQFLT434STK11ZFHX3PMS1
Genes (10): PMS2, ZFHX3, GNAQ, CREB1, NSUN2, PIK3CG, STK11, FLT4, PMS1, ROS1
